Gene lists read by software from the paper's tables and supplementary files (Rummagene). Names were converted to human gene symbols, whatever the organism studied; row order is not kept.

Genes (13): ATM, ATR, BRCA1, BRCA2, ERCC2, MAD2L2, PARP1, RAD50, REV1, REV3L, RIF1, TP53, TP53BP1
Column: CAS-115-660-s004.xlsx-Sheet1-Table_S1_Primer_sequences_used_for_quantitative_real-time_PCR

Paper: PMC10859597
